Gene lists read by software from the paper's tables and supplementary files (Rummagene). Names were converted to human gene symbols, whatever the organism studied; row order is not kept.

Genes (7): AKT1, AURKA, CDK2, CDK6, FGFR1, MYC, RPS6KB1
Column: diagnostics-13-00987.nxml--Activation
Caption: axis, have been demonstrated in cases of acquired resistance [84]. In the table below (**Table 2**)  The main resistance mechanisms and biomarkers of resistance to CDK 4/6 inhibitorsCyclin E1, E2PI3K/AKT/mTORAKT1CDK2CDK6FGFR1MYCRASAURKAS6K1

Paper: PMC10000620
